Gene lists read by software from the paper's tables and supplementary files (Rummagene). Names were converted to human gene symbols, whatever the organism studied; row order is not kept.

Genes (436): ARX, PARL, ETF1, TCEA1, PFAS, CWC22, NET1, NARS1, CANX, FCF1, RPLP2, SRPRA, PEMT, SUB1, NUTF2, SKIC8, UFD1, PGLS, MRPL58, SUGT1, TMED2, PEX19, RPL15, PRELID1, SYNJ1, MOB1A, SRP19, RNF103-CHMP3, STX4, TELO2, EIF6, RPL14, PLAA, PAN2, FBXO9, KPNB1, AURKC, PRPF18, STX16, BTAF1, SLC10A7, THEM4, DAPK1, RNF14, DOLK, CCT5, MYBBP1A, AATF, PREB, CCNB1, SENP1, NUF2, GMIP, EXOSC6, COA4, RSL1D1, ATG12, PIGO, MED6, YWHAE, POMP, TERF2IP, PIGN, FA2H, RANGRF, EXOC4, ALG14, YME1L1, DHX33, TPK1, ATPAF1, RPF2, CHMP7, SIL1, DSCC1, PFN4, KLF11, SUPT16H, KRR1, VPS8, CHAF1B, GINS1, HDDC2, SPTLC1, PTGR3, BIN3, FAU, RPS16, RBBP4, NOCT, RIC1, AIFM2, RER1, TRAPPC4, EXOC7, LARS1, IWS1, NPEPPS, DCAKD, LIPT1, GTF2A1, PHF12, MRPL49, PTRH1, SRPRB, NFYB, GINS2, ACAT1, PSMA4, COPS5, MRPL33, GUF1, CYB5R5, MOB2, DHX16, ARHGEF4, VCP, PSMC6, GLRX3, ADAT2, PPID, AFG1L, DOHH, NUDT5, SDHD, BAZ1A, BCKDK, IMPACT, RPS8, AKR1B1, CSNK2B, SPCS2, COG8, LARP1, GTF2F2, NAPEPLD, COG5, ANKHD1-EIF4EBP3, APIP, SC5D, ATP13A1, UTP6, CDC37, PIGC, HIGD2A, SHPRH, RPS19, GANAB, SACM1L, RAB6A, GCK, CPSF2, HIRA, NDC80, TRIAP1, COX17, TRMU, WDR44, EDF1, MCM7, DCP2, TUSC3, CKS2, SYS1, COPE, BACE2, DHFR, GTF2E2, XAB2, RAB24, CYB5R4, FTSJ1, PRRT2, SEC62, PM20D1, TYMS, RDH14, SSBP1, ZMPSTE24, UNG, ERCC3, PELO, FBXW7, PSMD8, IMP4, TMA7, SMC3, PASK, HMCES, CDC5L, CNOT6L, SF1, DHX15, SETX, METTL18, PUS3, SURF4, ZNHIT3, CDC45, PTEN, RNF10, SSRP1, CACFD1, MSRA, COG6, MOGS, LEMD2, PRPF6, RICTOR, DNAJA1, ARF1, PSMA5, TSEN2, DNAJC21, MYB, GTF2B, AMD1, ERCC4, ADSS1, TMEM208, ACER3, COASY, PSMC5, OPLAH, TRMT6, RAB11A, PMF1-BGLAP, VPS41, GALM, RAN, UBE2G2, ARHGAP12, RPS24, SLC25A13, BLTP1, POMT2, SNRPB2, LAMA2, RPS6, POLR2C, EBNA1BP2, GPX4, NOP56, CYP51A1, MRS2, IAH1, BRSK1, RPL11, HSF1, LSM1, SWT1, KDSR, GARS1, VPS53, CMPK1, PPAN-P2RY11, DIMT1, ALG2, PIGP, CALM1, ABCB10, POLR2B, IGHMBP2, RRP8, RCCD1, PIGU, ASNSD1, PC, BUB3, SGF29, EXOC8, XPC, SEL1L2, NUBP1, OXSM, POLR3H, LTN1, XPO1, PFDN1, UNC45A, ACTL8, NXF1, LARP1B, USF1, PEX6, ARFRP1, OSGEPL1, WDR18, RPS13, ULK3, ADAT3, TRPT1, PPIP5K1, COPB2, TSR3, DHX8, RAP1GDS1, ERGIC2, SNU13, PTPA, TGS1, CENPA, RPA1, PLSCR1, EXOSC7, CCT4, REXO2, PIGQ, PIGL, H2AX, PSMC2, DBNL, TAF12, SNX8, ADCK1, FAHD1, PCF11, XPO5, RAB7A, EPN1, BOP1, TTK, POLR2D, GPN2, RPL21, CENPC, NUS1, HNRNPC, SLC16A6, CCDC25, VBP1, POLRMT, ARPC2, COPB1, SIRT1, USE1, CHAF1A, CIAO2B, CPOX, MPPE1, RPN1, RAD52, RABGEF1, RPL24, UTP15, CTSA, RPS17, TBL3, MARK4, SLC25A21, RPF1, HCCS, TARBP1, CKAP5, MAP3K4, CHEK1, TIMM50, WDR76, TIMELESS, POLR2I, ARRDC1, ORC2, RCAN1, RNGTT, XRN1, PIN1, ANAPC5, FAF2, RARS2, POLE2, PICALM, PIGF, HSD17B7, RPL7A, HASPIN, FIG4, NMNAT1, EPS15, RPS11, SPCS1, RTN4IP1, RPS15A, ARCN1, DNM1L, ANKZF1, NCBP2, SLC12A9, TPI1, DCAF7, TIA1, RPL8, PRPF19, CDK9, SCFD1, TIPRL, RPL9, TRAPPC1, NUP188, RPS7, GTF3C5, COQ7, SYVN1, SLC25A38, PSMD11, SIGMAR1, SEC63, EXOC1, LEO1, SPHK2, SMARCA1, DNAJB11, PPCDC, ACSL4, ERMP1, UCKL1, BUD31, DNAJC6, RRS1, CNPPD1, PRPF4, ZNF622, ST20-MTHFS, MITF, PIGH, HSPA9, DIDO1, CUL3, SUPT3H, ZNHIT1, MRE11, HSPE1, CDC23, MTOR, PEX13, RPUSD2, PCSK9
Column: 13024_2023_664_MOESM1_ESM.xlsx-S1_Yeast-Human
Caption: models of AD and provide an updated list of reported genetic modifiers that includes **1**  Additional file 1: Table S1. Genetic modifiers of AD identified in S. cerevisiae models. Table S2. Genetic modifiers of AD identified in C. elegans models. Table S3. Genetic modifiers of AD identified in Drosophila models. Table S4. Human orthologs of genetic modifiers identified in Aβ models. Human orthologs of S. cerevisiae genes were retrieved from the Saccharomyces Genome Database (SGD) YeastMine online tool. Orthologs of C. elegans genes were queried from the OrthoList2 online tool. Orthologs of Drosophila genes were obtained from FlyBase. AD genes identified from GWAS studies are highlighted in red. Table S5. Human orthologs of genetic modifiers identified in Tau models. Orthologs of S. cerevisiae genes were retrieved from the SGD YeastMine online tool. Orthologs of C. elegans genes were queried from the OrthoList2 online tool. Orthologs of Drosophila genes were obtained from FlyBase. AD genes identified from GWAS studies are highlighted in red. Table S6. Functional classes enrichment of Aβ modifiers identified in S. cerevisiae models analyzed using FunSpec. Gene list was queried to multiple yeast databases including GO Molecular Function, GO Biological Process, GO Cellular Component, MIPS Functional Classification, MIPS Phenotypes, MIPS Subcellular Localization, MIPS Protein Complexes using FunSpec. Table S7. Cellular pathways and processes linked to Tau modifiers. GO analysis of Tau modifiers identified in S. cerevisiae models was performed using FunSpec. Tau modifiers identified in C.elegansmodels were analyzed using the WormCat online tool. Tau modifiers identified in Drosophila models were grouped using the GLAD database. Table S8. Functional annotation and enrichment of Aβ modifiers identified in C. elegans models analyzed using WormCat. Gene list were input to WormCat using default settings for analyzation. Promoting genes indicated that deletion/reduction suppresses AD phenotypes and/or overexpression enhances AD phenotypes. Preventing genes indicated that deletion/reduction enhances AD phenotypes and/or overexpression suppresses AD phenotypes. Table S9. Functional annotation and enrichment of Tau modifiers identified in C. elegans models analyzed using WormCat. Gene lists were analyzed using WormCat. Promoting genes indicated that deletion/reduction suppresses AD phenotypes and/or overexpression enhances AD phenotypes. Preventing genes indicated that deletion/reduction enhances AD phenotypes and/or overexpression suppresses AD phenotypes. Table S10. Functional classes enrichment of Aβ modifiers identified in S. cerevisiae models analyzed using GO Slim Mapper. Gene list was queried to SGD Yeast GO-Slim database. Table S11. Functional annotation and enrichment of Aβ modifiers identified in C. elegans models analyzed using WormCat. Gene list were input to WormCat using default settings for analyzation. Promoting genes indicated that deletion/re [...]

Genes (127): RPSA, SIRT4, ERLIN2, STX5, PDSS1, DDC, PSMC5, CYP2J2, HSPA8, ATP6V1B2, NEFH, SCFD1, ADSS1, ACACA, TTBK1, NUP155, CES5A, UBA6, ATP6V0C, PCNX1, PLRG1, ELOVL3, EIF2B5, SLC15A1, DRD3, PRKAR1B, GSK3B, PPP2R5D, PPP2CA, TOE1, GSPT2, ALYREF, ABHD4, U2AF1, TCHH, SNRPF, SEC23B, KLF3, CPSF2, DTNA, NCAPG2, RPL36AL, RPS13, ATP5F1B, SNW1, HSF1, PREB, DNAJC3, ACTB, PSMC2, UNC13D, SNRPD3, SERINC1, CNOT6L, TTN, DNMBP, RPS3, POLR2A, SLC8B1, OGDHL, RPL8, MAT1A, RPS19, XBP1, CHRNA7, RAB1A, NOP56, MAP2K4, CCT8, RPL10L, RPS16, ACTG1, ATP5PD, ACTR2, VPS41, PSMA1, DARS1, TAOK1, NDUFA6, ATP6V1A, RPL11, NDUFS3, KRTAP10-7, CRISP2, PARN, SF3B1, PSMB3, RPL22, SPOP, TTBK2, STUB1, AP1M1, CTSE, ACSF2, RNASEK, RPL9, AMD1, EGR1, CRNKL1, MOB4, SYNJ1, EIF3G, RRP15, PSMD1, TCP1, IGF1R, DCST1, DLD, UBC, RNPS1, UQCRC2, DDX4, MAK, RPS12, BTBD2, EGF, PICALM, PPP1R8, SCD, PAN2, H2BC1, PRPF8, CRYAB, CTNS, ARCN1, WNT2, CD2AP
Column: 13024_2023_664_MOESM1_ESM.xlsx-S2_Worm-Human

Genes (560): ADA2, ZNF703, FBXL15, L2HGDH, TAF5, SLIT3, SURF1, ACAT2, NALCN, SEPTIN2, ATP6V0C, PSMA2, LMO7, PCBP3, POLR2B, ECHDC3, VTI1A, CAT, COG5, COQ3, NDUFA5, SIN3A, ANAPC1, ADGRG7, HDAC1, MARS1, ACADS, NDUFA10, HDAC4, NGLY1, ADAT3, NRDC, EXOSC4, ABAT, PGLS, DDX51, SLC25A29, UPB1, RGN, PEX7, COG6, NPSR1, SLCO5A1, CPVL, GPX4, MOXD1, UBE2O, VPS28, SAMD8, USP6NL, TXNDC16, IPO7, HPGDS, TXNL4A, IDUA, EIF3I, METTL14, YEATS4, POLA2, SARS2, PWP1, AASDHPPT, ATP6V0E2, DGAT1, VCP, ACYP2, EIF3B, HMGB1, CYP4V2, FDPS, FBXL6, GALT, AP3D1, ARIH1, SORD, MRPL37, TRNT1, DSCAML1, TRMT1, AMT, GGCX, ABCE1, AASDH, LARS1, USP47, ITGA4, PIN4, ERCC1, CDC42, PXN, SNAI2, MAN2B1, PELP1, MRPL58, MMGT1, PRDX6, DHRSX, PSMB2, SAP130, ATP13A1, SQOR, SLC35B2, AMPH, ADAT1, LPCAT3, TRMT2A, UBA52, ECI1, TRMU, RAD54L, DHX36, PSMB1, GTF2F2, UGP2, PSMA5, VARS1, CTDSP1, CDH23, ACOT13, RARS1, RNF181, USP7, ZMPSTE24, RAD51D, APEX1, CTSF, LIPT2, GLDC, RCAN2, BIRC6, UTP25, MARK3, PTPRB, PCGF3, DKC1, ADHFE1, SERPINB1, FARS2, SNF8, NUP62, PIGA, FECH, TOP3A, PRKN, PAH, NFS1, SLC6A1, SMUG1, TESK2, NDUFA12, PPP1R3C, UBE2G2, WARS2, SYT13, PLPP1, DLD, ELAVL2, HSPD1, SAMHD1, ATAD1, SOD1, SHOC2, NDUFB3, ABCB7, POLE4, PLB1, CD109, SLC3A1, GART, OPA1, PIGU, DDX56, TTPAL, CASS4, UGDH, PRIM2, PHF5A, TULP4, GSK3B, KLHL27, HGS, SF3B3, XPR1, ACSF3, SLC35A2, POLE, SLC39A1, HDC, CLASP1, EHMT1, ASPG, FTH1, C1GALT1, PUS3, TUBG1, ISYNA1, SARDH, ASH2L, LRRK1, CORIN, FEM1B, ATXN2L, ETV6, SYT12, SPAST, EARS2, DYNC2H1, PREP, EEF2, IDH3A, PTK2, ALDH7A1, BPHL, FTMT, BTBD7, USP34, NAPG, DCPS, RAN, PGAP3, PXMP2, RPUSD2, SLC7A9, FBF1, ADI1, POLR2G, VCL, EXOC2, LRP4, NUP133, DNAAF11, SLC39A11, NOX5, GNPAT, CBR3, TLR4, PSMA4, ECE1, TRHR, PRMT7, EXO1, PDSS1, PEX6, POLR2H, DRC3, UBE2W, ATP6V1D, DHX34, ZNF646, PIGC, EIF3F, LYZ, FLAD1, SLC25A42, HLCS, METTL22, GABBR2, SMU1, TUBG2, PTPRD, CMTR1, ACIN1, ABCD3, CECR2, SLC25A17, VPS33A, CDC27, PARG, MFSD8, TRIP12, PTGES2, UBE2QL1, SNRPB, NUAK1, YARS1, USP1, FA2H, QTRT1, DDX28, FTSJ1, SLU7, RNF31, ALAD, CTSE, FPGS, MSRA, SNX16, EIF2D, PGAP1, FAM151B, COX6A2, GEN1, FRYL, TWNK, MEN1, SOD2, XPNPEP3, LHFPL2, GPR155, SKIC8, RTN4IP1, RAB14, ACSS2, SLC25A32, COG2, COPB2, XIAP, ALDH6A1, COX11, TDO2, HTR2B, ATPAF1, UQCR10, UBA1, REXO4, DNAAF1, DDX1, IDE, COG7, HEXD, LAP3, SH3KBP1, PDPR, DCXR, SEC61G, HIBCH, UBR4, GBF1, ADSL, GLRX2, RECQL4, MCM8, NANS, GNG13, PDE9A, FTSJ3, GNMT, SPTLC1, RAB35, HELT, AGXT2, OSTC, PUS1, PIGO, GAPDH, DDX10, CLPP, SULT4A1, DDX17, ALG9, FARSB, NSF, UBE2K, RNASEH2A, CUBN, BTBD9, COX7C, FLNA, AARS1, VEPH1, METAP1D, FIG4, PLPBP, GPC5, KMO, ARL2, RIOX1, POLR2E, RDH13, NDUFS4, HCCS, TAF6, EIF4A3, ALG3, MLH1, ADAM10, METTL3, VPS35, TBCC, CIC, MARS2, EIF6, MOCS3, XRCC3, GLCE, POLR3A, TYMS, SOCS7, TRIM71, GCH1, SLC75A1, SPEG, SEC61B, POLQ, CPD, PFAS, TDRKH, ECHS1, SCD5, ICMT, AASS, CA12, ANKRD50, FBXO33, TAF8, MYO7A, KIFC1, FKBP2, GARS1, UGT8, JMJD7, PICALM, DDX23, GNPNAT1, POLR3F, LRP2, SEC63, SLC50A1, RAD51C, SENP8, HSPA4, COX4I1, REEP5, CYGB, FRG1, KIFBP, CASZ1, KCTD9, ALG14, NDUFS2, SVOP, PHF7, ADAM17, NAT9, LTA4H, FASN, PRODH, CDC25A, CARS1, BAZ2B, HIRA, SUOX, GLRX3, EIF3H, MTHFR, DBH, ANAPC2, FANCM, ABCC4, TAOK1, TCERG1, SETX, HDAC11, AQP8, GBE1, MYO6, CPM, ATP6V1C1, SLC1A2, ALG8, INO80, PSMA1, TMLHE, OPN4, IPO4, PPP2R5E, PORCN, FERMT2, POLR1C, TDP1, DDX52, NPRL3, EXOSC5, BPTF, NDUFA6, XXYLT1, SPEF1, ZBED1, TAF12, TOMM20, SEPSECS, GPD2, DTD1, TRIM45, PROCA1, PEPD, CNOT4, MOGS, CDC16, WDR26, CSE1L, SMYD4, ALDH4A1, SLC25A11, NFATC2IP, REV3L, FH, COQ6, ATP5F1C, PNPO, HGSNAT, PML, UFSP2, NDUFAB1, CANT1, SYVN1, HTR4, PIGN, TAF3, SLC7A14, ATP6AP2, SUCLG1, PAFAH1B1, PSMD7, LCMT1, UBE4B, PPIL4, DPM1, NANP, B4GAT1, PPWD1, MYO7B, CDIPT, NAA50, MOCOS, ACY1, CTSD, CPSF3, HSD17B8, TSEN2, ASAH2, ATE1, POLR2C, EPHA1, YKT6, GLOD4, TAGLN3, ERCC5, VPS45, MADD, CAMK2D, DHX9, CLP1, PSMA3, PHGDH, SLC45A2, TDRD3, TOP3B, MYD88, SLC17A5, CSDE1, JMJD6, PRKAG1, TIMM13, SIRT6, PCYT1A, TRMT61A, KRTCAP2, FNTB, ATRX
Column: 13024_2023_664_MOESM1_ESM.xlsx-S3_Fly-Human

Genes (204): COG5, VPS53, SUPT16H, DHX8, MOGS, KPNB1, BTAF1, CEBPZ, MAPK7, PRKAG1, SMARCA1, HIRA, VPS41, HMGB1, SYS1, TCEA1, WDR44, ETF1, XRN1, PASK, NPEPPS, COG8, DNAJC21, PSMC2, LEMD2, SLC16A6, UBE2G2, VCP, SPCS1, DNAJB11, COPB1, RAP1GDS1, GOSR2, PSMD11, POLE2, SEL1L2, SIL1, HELT, SACM1L, PCSK9, DHX15, COG6, COPB2, HSF1, DNAJA1, EFL1, ATP13A1, ZDHHC4, FAHD1, SC5D, TRAPPC8, HDAC4, TMEM208, DNAJC6, RFK, PRPF18, PSMA5, SNX8, METTL18, MPPE1, CHEK1, TIPRL, PIGN, RAB6A, MRE11, CYB5R4, ARFRP1, AATF, EXOC8, NXF1, GMIP, RABGEF1, PSMA4, PIGF, APIP, FA2H, SWT1, PIGU, CPD, AURKC, POMP, CNOT6L, PIN1, PIGS, TLR4, COPE, ARHGAP12, PIGH, RTN4IP1, PRPS1, SYVN1, LAMA2, RPL21, MAP2K4, ANAPC11, ERCC4, RIC1, ZMPSTE24, GTF2H1, GANAB, RPN1, SIN3B, BAZ1A, PKMYT1, DDOST, PLAA, USF1, RPS7, POLR3H, BRSK1, PRPF4, PSMC5, IAH1, CCT5, PSMC6, RARS2, TAF12, BUD31, DOHH, PKN2, NET1, MCM7, SAP130, BET1L, DNM1L, RPF2, ARPC2, RPUSD2, ARCN1, SNAI2, CDC5L, RPL9, G3BP1, RPL11, PCBP3, CHMP7, POLRMT, YWHAE, RER1, ANKZF1, AAMP, RSL1D1, HDAC1, BIN3, EIF6, PC, TARBP1, POMT2, EXOC4, TYMS, PPIP5K1, RNF103-CHMP3, CWC22, RPLP2, CANX, SPCS2, RCAN1, NUBP1, TUSC3, XPO1, SIGMAR1, TAF4B, GARS1, XPO5, EPS15, SLC25A13, GTF2A1, STX16, TRAPPC4, GTF2B, ARRDC1, TGS1, DBNL, TRPT1, MLST8, PELP1, ARL1, RPS6, SGF29, RRS1, CALM1, PIGO, XAB2, ZNF503, RAB24, HSPE1, UTP15, FAF2, VBP1, USP10, GTF2E2, PEMT, CKS2, PTPA, LARS1, PIGL, PFDN6, DHX33, NDC80, RNF10, UNC45A, SETX, CTSA, SPHK2
Column: 13024_2023_664_MOESM1_ESM.xlsx-S4_Human_ortholog_Aβ-Human_orthologs_of_Aβ_modifier

Genes (206): ELOVL3, KLF11, MARK4, PFAS, CBR3, ABCB10, DAPK1, DCP2, ADAT3, EDF1, EIF3G, PCF11, FBXW7, MRPL58, IMPACT, ALG2, HSPA4, ADSS1, NUDT5, DCAKD, MRS2, MOB1A, GINS2, BACE2, NCBP2, CENPA, HSD17B7, LARP1, PFDN1, IWS1, CACFD1, MOB2, PELO, CYP51A1, DARS1, CYB5R5, EXOSC6, PHF12, GSPT2, HIGD2A, FTSJ1, GPX4, NMNAT1, DHX16, LIPT2, EIF2B5, DHRSX, DCAF7, HSPA8, DOLK, MRPL33, HCCS, CHAF1A, GCK, ATP6V1A, LARP1B, PEX6, MRPL49, CUL3, AP3D1, CPSF2, ACTG1, ATP5F1B, EPN1, ATG12, HDDC2, MYBBP1A, ARCN1, MSRA, NOP56, CDC37, NARS1, CDC23, ALG14, PEX19, NUP188, IGHMBP2, KRR1, EXOSC7, CHAF1B, CSNK2B, HSPA9, GPN2, LEMD2, PEX13, CAT, OSGEPL1, FIG4, COX17, MTOR, LEO1, ECE1, ACAT1, PAN2, ACSL4, OXSM, KDSR, ACTR2, H2BC1, COA4, PGLS, ATPAF1, MOB4, PLRG1, CHMP1B, CIAO2B, ADCK1, ATP6V1B2, ANAPC5, BOP1, PIGC, ORC2, PFN4, GUF1, AFG1L, NAPEPLD, LSM1, GINS1, COASY, PIGP, HASPIN, ATP6V0C, GPI, DSCC1, ASNSD1, NPEPPS, CCDC25, AIFM2, NDUFA6, BCKDK, ADA, PICALM, HMCES, BLTP1, DNAJC3, OGDHL, CDK9, DIMT1, PHB2, NUS1, CCNB1, ACTB, DIDO1, ALDH4A1, CKAP5, ERMP1, HNRNPC, LIPT1, FBXO9, GTF3C5, MAP3K4, CMPK1, GLRX3, GTF2F2, ARF1, CNPPD1, ACTL8, FCF1, BAZ1A, MYB, BUB3, DBNL, PARL, IMP4, NFYB, AP1M1, CDC45, FAU, LTN1, AP1S2, NUTF2, CRNKL1, CCT4, ADAT2, FTMT, GALM, FTH1, DHFR, NUF2, COPS5, PHF5A, ARHGEF4, AKR1B1, NOP2, COQ7, ERCC3, CCT8, ARX, ARRDC1, ERGIC2, MITF, MED6, CPOX, HPGDS, ANKHD1-EIF4EBP3, H2AX, MAT1A, CENPC, ACSF2, EXOC1, OPLAH, AMD1, NOCT, EBNA1BP2, ACER3, EXOC7
Column: 13024_2023_664_MOESM1_ESM.xlsx-S4_Human_ortholog_Aβ-Unnamed_1

Genes (156): RAB11A, TSR3, ZNHIT1, TRAPPC1, RDH14, RAN, PTRH1, PRKAR1A, SCFD1, TTK, XPO1, SNRPB2, SLC10A7, WDR18, RPL7A, ZMPSTE24, PREB, SCD, TRIAP1, PRELID1, WDR44, RAD52, RPS12, XRCC3, SENP1, RPS11, PSMC5, SIRT1, PMF1-BGLAP, RPL14, POLR2A, SF1, RCCD1, U2AF1, SPCS2, ZNHIT3, USE1, ST20-MTHFS, SSRP1, WDR76, PLSCR1, WSCD1, TIA1, RAB1A, POLR2C, RNF14, PTEN, RPS16, SRPRB, UQCRC2, PPCDC, RANGRF, SEC62, RPL15, RPS17, UBA6, RACK1, TIMM50, TMED2, TEAD2, RBBP4, SNRPD3, XPC, PRPF8, PPAN-P2RY11, SRPRA, TSEN2, RPL22, TRMT6, UBE2K, RPSA, POLR2D, RPS3, RICTOR, RPS13, POLD2, UTP6, RPS19, SEPTIN3, SUB1, SEC63, YME1L1, RPL36AL, SOD2, SDHD, SUPT3H, PSMD8, STX5, SLC12A9, RTN4IP1, TELO2, RPL24, XPO5, SLC25A21, RPF1, ZNF622, UNG, UFD1, RPL10L, PTGR3, SYNJ1, TIMELESS, SOD1, POLR2I, THEM4, SHPRH, SH3RF3, PUS3, RRP15, TERF2IP, PRPF19, PM20D1, SURF4, TRMU, SF3B1, SLC25A38, REXO2, RPS15A, TPI1, PSMD1, SNU13, PPID, PSMA1, RPL11, SNW1, RPS7, TPK1, ULK3, TMA7, SMC3, RNGTT, PSMC2, TBL3, SNRPF, RRP8, RAB7A, SRP19, SKIC8, PRPF6, RPS8, RPS24, SERINC1, SEC23B, SUGT1, STX4, UCKL1, POLR2B, PSMB3, RPL9, SNX8, RPL8, TCP1, SPTLC1, XRN1, RABGEF1, VPS8
Column: 13024_2023_664_MOESM1_ESM.xlsx-S4_Human_ortholog_Aβ-Unnamed_2

Genes (228): SLC7A9, SCD5, NDUFA5, EIF3H, ACY1, EIF4A3, TCHH, CDC16, SLC8B1, TTBK2, DLD, B4GAT1, EPHA1, SCD, DNAAF11, WNT2, PRG4, TRIM45, DDX10, MOGS, TDRD3, LAP3, HSPA4, TOMM20, CNOT4, CD109, SLCO5A1, GLOD4, PPP2R5E, AARS1, XPR1, LHFPL2, AASDH, SEPSECS, RPUSD2, TULP4, TAF5, CAT, GPR155, DGCR8, DCPS, CARS1, EIF6, POLA2, EIF3F, NSF, SORD, TESK2, COG7, TTPAL, JMJD6, POLE, ABCE1, PRIM2, UBE2W, REV3L, SPTLC1, WDR26, CTSE, FKBP4, DDX28, TCERG1, PDSS1, SEC61B, MAK, HGS, TDRKH, UBR4, TAGLN3, DKC1, GBF1, SUCLG1, ATP6V1C1, UQCRC2, TBCC, PSMD7, PIN4, WARS2, UBA52, PAH, TAF3, BPTF, CDIPT, ETV6, EIF3I, PSMA1, UTP20, DYNC2H1, PXMP2, FEM1B, CYP2J2, SIRT4, ATP1A1, UNC13D, DNMBP, VPS11, FRYL, VARS1, DNAJC5, CDC42, CES5A, PSMB1, CHRNA7, ARIH1, FXR1, VCP, ABHD4, AMD1, MADD, MYD88, CDC27, RNPS1, CMTR1, DTNA, GSK3B, FIG4, COQ3, UBE2QL1, DDX4, TREH, FARSB, CASZ1, SPEF1, ARL2, BTBD2, GTF2F2, AP3D1, FLNA, RAB35, ICMT, MEN1, ATP6V0C, POLR3A, CR1, ERLIN2, CLASP1, HLCS, SLC35B2, PEX6, GNMT, TRMT61A, TRAPPC10, PDE9A, NANP, CUBN, SF3B3, ADAM10, CTSD, MARS1, POLR2C, EXOC2, KLF3, METTL3, EIF3B, LARS1, XBP1, ATXN2L, RARS1, DCST1, PIGO, HSPA8, UBA1, METTL14, DDX17, GPC5, XPNPEP3, PPP2CA, AMDHD2, TAF6, SEC61G, TRNT1, PARN, MYO6, RACK1, HIBCH, STUB1, NEFH, PCNX1, PSMA4, NALCN, VPS28, L2HGDH, YKT6, SURF1, TRIM71, SIRT6, ISYNA1, PSMB2, ADAT3, PHF5A, USP34, GLCE, PAFAH1B1, GCH1, SLU7, VPS33A, FAM151B, TRIP12, VEPH1, CASS4, PHGDH, HSPA2, TAF8, ATP5F1C, COG2, DBH, ATAD1, KLHL27, PSMA5, PDIA3, TOP2A, TAOK1, CRISP2, SPAST, GNAO1, VPS35, BAZ2B, UFSP2, CSDE1, DHX9, TAF12, DDX56, AGBL1, GPD2, HSF1, ECHS1, PSMA3, GLRX2
Column: 13024_2023_664_MOESM1_ESM.xlsx-S5_human_ortholog_Tau-Human_orthologs_of_Tau_modifier

Genes (232): JMJD7, CA12, ECI1, MCM8, FDPS, HLCS, ATP13A1, DRC3, PHF7, DDX1, ALG9, CIC, EXO1, AASDHPPT, ADAM17, EXOSC5, COX4I1, ABCB7, MARS2, AASS, KIFC1, COX6A2, ADAT1, GNPAT, ADA2, GAPDH, BTBD9, INO80, PIGU, ADGRG7, C1GALT1, EXOSC4, FARS2, ACYP2, GLDC, ATPAF1, ACOT13, MFSD8, FPGS, COX7C, HTR4, NDUFA6, ACSF3, DGAT1, NAT9, MYO7A, GEN1, LTA4H, NPRL3, ACADS, BTBD7, MYO7B, CPM, ACSS2, ATP6AP2, ASPG, LAP3, MOCS3, FKBP2, HDAC11, IDUA, GBE1, FECH, PIGN, ALDH7A1, GALT, MTHFR, MSRA, LRP4, ERCC5, CECR2, CTSE, CD2AP, GART, HTR2B, KIFBP, ANAPC2, LMO7, HDC, CDIPT, ATP6V0E2, GNAO1, METTL22, LIPT2, IPO7, MOXD1, AQP8, NFS1, ALG8, BPHL, EARS2, ADHFE1, AMDHD2, DLD, NFATC2IP, ATP6V1D, GLRX3, APEX1, CDH23, BIRC6, EIF2D, PARG, HEXD, CAT, NANS, ERCC1, PDSS1, FLAD1, KCTD9, IDH3A, FERMT2, PFAS, NDUFA12, KMO, OSTC, NAPG, ASH2L, NDUFS2, MARK3, CSE1L, LPCAT3, PIGA, METAP1D, CANT1, FTSJ1, FH, DSCAML1, CDC25A, CLP1, ITGA4, HSD17B8, ATE1, NGLY1, NUP133, GGCX, PIGC, GABBR2, FA2H, AGXT2, ALG14, COG6, NDUFAB1, GARS1, COG5, ABAT, NPSR1, FNTB, ATP6V0C, MRPL37, MOCOS, FBXL6, NRDC, HGSNAT, CPVL, PEX7, PCBP3, ATRX, CTSD, ACAT2, CTDSP1, NDUFB3, NAA50, CTSF, ALAD, DPM1, HCCS, COX11, EHMT1, PGLS, LYZ, CORIN, DHX34, LCMT1, DDX52, FASN, PCGF3, PDPR, ASAH2, DNAAF1, DDX51, FBXL15, FANCM, ALDH6A1, PEPD, ECHDC3, AMPH, ANAPC1, HSPD1, ADI1, MRPL58, OPN4, ABCC4, DHRSX, MMGT1, KRTCAP2, NDUFA10, FBF1, DCXR, DTD1, IPO4, CYP4V2, PGAP1, HIRA, NUP62, ABCD3, MLH1, DHX36, DDX23, NOX5, ADSL, GNG13, LRP2, FRG1, ALG3, GNPNAT1, CPSF3, SLC75A1, CLPP, NDUFS4, FTSJ3, COPB2, PGAP3, AMT, PCYT1A, ACIN1, FBXO33, PDIA3, ANKRD50, COQ6, EEF2, MAN2B1, CR1
Column: 13024_2023_664_MOESM1_ESM.xlsx-S5_human_ortholog_Tau-Unnamed_1

Genes (134): TRMT1, UGP2, SOCS7, TRMU, SOD1, TXNL4A, TMLHE, QTRT1, UTP25, SARDH, RGN, SLC25A11, POLR2H, SLC25A32, SKIC8, PPWD1, SLC25A29, SEPTIN2, POLR2G, TDO2, PRODH, VCL, TDP1, SHOC2, SMYD4, SLC1A2, RAN, UPB1, PTK2B, SLC7A14, ZNF646, XXYLT1, SMUG1, PRKN, USP47, UBE2G2, YEATS4, RECQL4, UQCR10, PORCN, PSMA2, SAMD8, PTGES2, TRAPPC10, PREP, PUS3, RTN4IP1, PTPRD, TUBG2, UBE4B, SAMHD1, SUOX, SLC39A1, POLQ, SNF8, PLPP1, SQOR, TRMT2A, TWNK, SLC35A2, PLB1, SNRPB, SPEG, ZBED1, POLR2C, RIOX1, PUS1, UBE2O, PPP1R3C, SENP8, SETX, PNPO, REEP5, SYVN1, SLC17A5, RAB14, SLC25A17, TYMS, TOP3A, USP7, RNF31, RNASEH2A, VPS11, TIMM13, RACK1, VPS45, POLR2B, TOP3B, POLR2E, SLC6A1, RAD54L, SLC3A1, USP1, TUBG1, POLR1C, USP6NL, PRMT7, SMU1, VTI1A, YARS1, PLPBP, SLC39A11, SYT12, TREH, SVOP, REXO4, ZMPSTE24, RAD51C, POLR3F, SERPINB1, SLC45A2, SEC63, SNX16, POLE4, UGDH, TRHR, PROCA1, PWP1, UGT8, PTPRB, PPIL4, SARS2, XPR1, SH3KBP1, SLC25A42, PML, SLC50A1, RAD51D, SULT4A1, SYT13, PRDX6, RNF181, TSEN2, XRCC3
Column: 13024_2023_664_MOESM1_ESM.xlsx-S5_human_ortholog_Tau-Unnamed_2

Paper: PMC10638731
